Paper: PMC12829476
Gene lists read by software from the paper's tables and supplementary files (Rummagene). Names were converted to human gene symbols, whatever the organism studied; row order is not kept.

Column: HUMU-2026-5595505.nxml-Table_1-Genes
Genes (6): AKT1, GAPDH, ESR1, MAPK3, JUN, MAPK1
